Paper: PMC11639189
Source: Rummagene, which extracts columns of genes from supplementary tables. Genes are given as human symbols even where the study used another organism, and not in the table's order.

Column: oyae244_suppl_supplementary_material.pdf-1-Gene
Genes (24): RYR1, DUSP2, USH2A, H1-4, FAT4, LRP1B, ZFHX4, FSIP2, BRAF, MUC16, TTN, CSMD3, TENT5C, KRAS, DNAH5, FAT1, TP53, PCLO, DIS3, RYR2, TRAF3, FAT3, NRAS, IGLL5
